Paper: PMC9328008
Source: Rummagene, which extracts columns of genes from supplementary tables. Genes are given as human symbols even where the study used another organism, and not in the table's order.

Column: 41467_2022_31929_MOESM4_ESM.xlsx-Fig2b-Unnamed_1
Genes (14): RPS16, RPS18, RPS19, RPS24, RPS25, RPS20, RPS13, RPS5, PSMD1, RPS17, RPS15, RPS26, RPS21, RPS23
